Paper: PMC7026430
Gene lists read by software from the paper's tables and supplementary files (Rummagene). Names were converted to human gene symbols, whatever the organism studied; row order is not kept.

Column: 41398_2019_Article_610.nxml--Target_protein
Caption: No differences in the expression of FDPS or GPPS1 were identified in schizophrenia (Table **3**)  Prenylation-associated enzyme expression levels in schizophrenia and comparison subjectsPrenylsynthasesFDPSGGPS1Prenyltransferase subunitsFNTAFNTBPGGT1BRABGGTARABGGTBPrenylcysteine-processing enzymesRCEICMT
Genes (9): FNTB, RABGGTA, GGPS1, PGGT1B, RCE1, RABGGTB, FNTA, VCP, FDPS

Column: 41398_2019_Article_610.nxml--Unnamed_0
Genes (8): GGPS1, FNTB, RABGGTA, RABGGTB, FNTA, FDPS, PGGT1B, ICMT
